Paper: PMC9085635
Source: Rummagene, which extracts columns of genes from supplementary tables. Genes are given as human symbols even where the study used another organism, and not in the table's order.

Column: RA-008-C8RA05915B.nxml--Gene
Caption: differences were determined using the comparative Ct method. The primer sequences were shown in **Table 1**  Sequences for primers (forward, F; reverse, R) used in qPCRGAPDHMCP-1TNF-αIL-6S100A8S100A9
Genes (5): IL6, S100A8, S100A9, CCL2, GAPDH
